Paper: PMC10529477
Source: Rummagene, which extracts columns of genes from supplementary tables. Genes are given as human symbols even where the study used another organism, and not in the table's order.

Column: nihms-1915654.nxml--Marker
Caption: a number of molecular markers, some of which contribute to its unique cellular properties (**Table 1**)  Developmental appearance of CA2 markers in rodentsRGS14PCP4NECAB2STEPA1RMRACAN
Genes (6): NECAB2 RGS14 NR3C2 ACAN PCP4 PTPN5
